Paper: PMC8390679 (part 2 of 2)
Gene lists read by software from the paper's tables and supplementary files (Rummagene). Names were converted to human gene symbols, whatever the organism studied; row order is not kept.

Column: 41467_2021_25186_MOESM5_ESM.xlsx-PBX3-Unnamed_5
Caption: See also Supplementary Fig. 6 and Supplementary Data **4**  Supplementary Data 4
Genes (133): BIN3 CYB561 SKIC8 PCGF1 STX12 ABHD11 SMU1 ZFPM1 RBM19 GALK1 MAPRE1 FERMT2 ATF4 MARCKS CHCHD10 TTC39C SAYSD1 LRRC56 MSL3 PJA2 GMPS NDRG2 RPS21 UST ELAVL1 KIAA0930 NEFH KAT7 ARHGAP23 CRTC2 SYDE1 CD40 EEA1 ARF1 STOM SPINK2 NEIL3 PPFIA1 BCL7C NTPCR GPR180 NFKB1 PELO ANXA6 KLC1 FAM91A1 BTD NXN HAT1 SPTLC2 FUOM PIK3CA KIF16B ERRFI1 NR1H2 FLI1 GPBAR1 MED31 BAK1 WDR18 MXD3 CAD CEP57 TRIQK TXN2 NAV1 MAP2K3 TEX264 OSBPL9 XPNPEP1 HSPA13 COL6A3 VEGFB RAP1A SSH1 UQCC5 TMED1 SLC26A6 LMAN1 CRYZL1 PLXNB2 TELO2 STX2 NDEL1 DOCK4 MGAT4A XXYLT1 MFN2 COX5B QDPR RAB5C NT5C3A KDELR1 SLC2A6 ARHGEF17 HOMER1 HP1BP3 POLR2I C12orf56 TNFRSF1A MTIF3 PLCE1 ZCCHC24 NDUFC1 KCNN1 RBM4B TRAPPC2L TLE4 UTP11 DYNLT3 TTBK2 UQCRC2 TARBP2 SLC17A5 MGST1 ARHGDIA SNRNP48 SALL1 TDRD7 TMEM68 ZBTB11 MTFMT CUEDC1 MAPK8IP1 VIM NCAPG2 ARPC1B RAF1 RABAC1 COL4A6 EBPL PSMB10 EGR1

Column: 41467_2021_25186_MOESM5_ESM.xlsx-PBX3-Unnamed_6
Caption: See also Supplementary Fig. 6 and Supplementary Data **4**  Supplementary Data 4
Genes (133): STAT3 GAS2L1 SF3B2 PPTC7 HDAC10 GPN2 FLT1 BPNT2 TASP1 SPATA6 LAP3 NAA15 IFRD1 TP53BP1 SARAF GPM6B SAP130 RPLP2 STX5 TFG ACSS2 COL1A1 TPCN2 NFE2L2 HAUS3 DNAJC3 ALDH18A1 TDP1 LRP11 ATP1A3 RBFOX2 MYH10 MMP17 INPP5K LRFN1 TMEM204 MLF2 MAP7D3 TBX4 HUS1 UACA GRINA SMARCA4 AKAP8 HMGA2 KDM8 TRAPPC4 DCAF7 NDUFAF3 MGST3 TMED7 MYC AP2M1 NPC1 MLLT3 AAMP ASB1 PHF19 CTNND2 RPS24 VCAN MOCS2 ARMC12 ABCA7 BCL10 KCNK3 PLOD1 NSMF SSR1 DONSON CISD3 ZC3H18 S100A11 SAMD4A MICALL2 MRGBP POLD1 SLC35H1 DOK4 BUD31 ITGB5 HOPX UAP1 SNTB2 DRAM2 RNF19A MRPL48 ZBTB48 SEC11C ZNF668 SHOC2 PARP3 ELK3 PDLIM7 SPACA9 TSPAN13 CASK AKT1 ALOX12 MAP2K7 RTKN BAG2 IREB2 KLHL26 RSRC1 ESYT1 DNAJC1 STK40 PPFIBP1 CAPN7 NCK2 PNPLA3 RECK MRPL38 NT5DC1 TP53I11 PSMB5 KBTBD3 DHDH DRC9 PAPSS1 HES1 TMCO6 DNAL4 KPNA3 ADIPOR1 NUFIP2 CAPZB DCXR SAP30L MLEC NAIF1 TKT

Column: 41467_2021_25186_MOESM5_ESM.xlsx-FOXA2-Members_of_the_FOXA2_regulon_as_identified_by_SCENIC
Caption: See also Supplementary Fig. 6 and Supplementary Data **4**  Supplementary Data 4
Genes (7): F2 PDYN DPP6 MXI1 CTSE PKIB CDH2

Column: 41467_2021_25186_MOESM5_ESM.xlsx-FOXA2-Unnamed_1
Caption: See also Supplementary Fig. 6 and Supplementary Data **4**  Supplementary Data 4
Genes (7): PDZK1 CADM1 ARHGAP18 PIK3R1 SRC TGIF1 CXCR4

Column: 41467_2021_25186_MOESM5_ESM.xlsx-FOXA2-Unnamed_2
Caption: See also Supplementary Fig. 6 and Supplementary Data **4**  Supplementary Data 4
Genes (7): HNF4A GAMT LYPD6B PRDM1 IER5L SMAP2 NR2F1

Column: 41467_2021_25186_MOESM5_ESM.xlsx-FOXA2-Unnamed_3
Caption: See also Supplementary Fig. 6 and Supplementary Data **4**  Supplementary Data 4
Genes (7): NOSTRIN ZNF579 MCC SYS1 TMEM14A CTNNBIP1 JAK2

Column: 41467_2021_25186_MOESM5_ESM.xlsx-FOXA2-Unnamed_4
Caption: See also Supplementary Fig. 6 and Supplementary Data **4**  Supplementary Data 4
Genes (6): CMTM8 RIMKLB OSBPL6 ROR2 CYSTM1 SERPINF2

Column: 41467_2021_25186_MOESM5_ESM.xlsx-FOXA2-Unnamed_5
Caption: See also Supplementary Fig. 6 and Supplementary Data **4**  Supplementary Data 4
Genes (6): VAMP5 ADCY6 DNAH2 ATOX1 PXYLP1 TFPI

Column: 41467_2021_25186_MOESM5_ESM.xlsx-FOXA2-Unnamed_6
Caption: See also Supplementary Fig. 6 and Supplementary Data **4**  Supplementary Data 4
Genes (6): FOXP1 LRP1 CACNA1H OTX2 ASAP2 SLC40A1

Column: 41467_2021_25186_MOESM5_ESM.xlsx-FOXA2-Unnamed_7
Caption: See also Supplementary Fig. 6 and Supplementary Data **4**  Supplementary Data 4
Genes (6): DAAM1 ZIC2 LGR5 FN1 PDZRN3 GLIS2

Column: 41467_2021_25186_MOESM5_ESM.xlsx-FOXA2-Unnamed_8
Caption: See also Supplementary Fig. 6 and Supplementary Data **4**  Supplementary Data 4
Genes (6): UPB1 IGFBP5 PLEKHG3 ARHGAP21 METTL9 GOLGB1

Column: 41467_2021_25186_MOESM5_ESM.xlsx-FOXA2-Unnamed_9
Caption: See also Supplementary Fig. 6 and Supplementary Data **4**  Supplementary Data 4
Genes (6): CRACR2B DCAF5 AIFM2 KLHL14 LAMB1 FOXA2

Column: 41467_2021_25186_MOESM5_ESM.xlsx-ISL1-Members_of_the_ISL1_regulon_as_identified_by_SCENIC
Caption: See also Supplementary Fig. 6 and Supplementary Data **4**  Supplementary Data 4
Genes (69): KCNK1 DGAT1 BMP4 CCNI ZNF703 PCDH1 CREB3 GATA3 ACTN4 TNS3 PALLD ZNF746 ALG11 ALDH18A1 FOXP4 FEM1C SATB1 H1-10 ADCY6 DHRS3 SULF2 PEG3 THBS1 MET MSX1 ITM2C TAC3 GAS7 SH3KBP1 PNRC1 LYPD1 TWIST1 NFIL3 ASPSCR1 TSPAN2 LRRN4 EPCAM NAV1 RHOB BAIAP2L2 TSPYL4 SMAD3 LSM14B MACROD1 CYP1A1 GMPR ZDHHC20 CRABP2 MARCKSL1 MPPED2 DSC2 HOXB5 BTK PPM1L SEMA3F FLNA DLX2 BBX ACTN1 ISL1 RAB37 HOOK1 TAGLN MAZ CDH13 DDIT4 SDC2 CCDC85C NRP2

Column: 41467_2021_25186_MOESM5_ESM.xlsx-ISL1-Unnamed_1
Caption: See also Supplementary Fig. 6 and Supplementary Data **4**  Supplementary Data 4
Genes (69): FAM107B MMP11 WDR1 GCAT NHERF1 MEF2D LAPTM4B DCAF5 TMEM229A PKIB WDR86 C15orf61 KCNN4 TMEM45A SPON1 MMS19 B4GALT5 LNX1 DEGS2 MYLIP ELAVL4 EFHD1 NOL4L YPEL3 ZNF608 TSPAN13 SLC7A5 KCTD1 ITGA6 DACT1 FAM76A RFTN1 TEAD3 SAMD14 FADS2 NT5E MFGE8 DUSP6 FOXM1 PPP1R12B ACTA1 ZMIZ2 RAI1 MACROH2A2 KANSL1L CXCR4 MOB3B RAB11FIP1 TMEM47 CBR4 PCDH17 SOCS5 METRNL PHLDB1 TCEAL9 PIK3CA RBP7 SMTNL2 MITF BMF GALNT6 FHL2 SLC16A1 PDE4D FGF9 HAND1 LAPTM4A ATP6AP1 CTDSP2

Column: 41467_2021_25186_MOESM5_ESM.xlsx-ISL1-Unnamed_2
Caption: See also Supplementary Fig. 6 and Supplementary Data **4**  Supplementary Data 4
Genes (69): LDB1 SORL1 NCAM2 PENK DENND4C NEDD9 ADNP UBE2H PROM1 PPM1J NLK RAPGEF4 PIGV RASL11B PHF3 MYCN TGFB3 FANCI KLF5 EPAS1 KRT7 ZNF76 MSH3 SPSB3 WWC1 RAB3IP BMAL1 MTUS1 GALNT11 PRRG1 MINK1 SLC12A2 PIEZO1 MYH9 FN1 PIAS1 NCK2 IRF6 NETO2 ATP12A NECTIN2 DAAM1 MDK KYNU BEND5 AGAP1 CCDC186 KIAA1217 DDX50 GLI3 CCND2 ACVR2B DLK1 SPAG4 FOXP1 PRTG FAT1 GRHL2 PBX1 AMOTL2 SGK1 TMEM94 ELK3 DLX5 RARA CABYR EFNA1 PIK3CD PLP1

Column: 41467_2021_25186_MOESM5_ESM.xlsx-ISL1-Unnamed_3
Caption: See also Supplementary Fig. 6 and Supplementary Data **4**  Supplementary Data 4
Genes (69): TGFBI MTUS2 TMEM164 RNF111 DLX6 IGFBP5 DST PLXNA1 MXI1 CYP1B1 CHD7 MAOA LLGL2 FOXI3 DOK4 TJP2 SPG7 AGL IRX2 HOXD12 COPG2 KRT19 LMO7 CD82 ELMO1 KMT2C SIAE LYPD6B DDIT4L CCNF AZIN1 GCNT2 CTNNB1 ENSA VWF MSL2 C2CD4C CKB IRF2BPL MKNK1 OVOL2 HOXC11 TTYH3 PGCKA1 SLC16A11 SGPP1 KIAA0040 ERCC2 DLGAP4 ERRFI1 SLIT3 SSBP2 SERTAD4 CEP85 SLCO3A1 NPTN TBX3 PSD3 TRIB2 CTNNA3 PERP RASSF9 BAMBI TFAP2C PKP3 DCHS1 SCUBE3 YPEL1 NF1

Column: 41467_2021_25186_MOESM5_ESM.xlsx-ISL1-Unnamed_4
Caption: See also Supplementary Fig. 6 and Supplementary Data **4**  Supplementary Data 4
Genes (68): LTBP1 HOXC10 PTPRF LITAF RNF103 ITGB1 ANK3 BMP7 TFAP2B CD276 ADSS1 TMBIM1 STMN1 TBC1D1 CEP70 TFAP2A HOXA11 ACTB RGS16 NR2F2 HOXD10 CD44 RCOR3 CRISPLD1 CDK6 UTRN MYL9 HMGB1 CBLN2 LYPD6 RTN2 PCDH18 METRN ZFAND5 SYNE2 TP73 FNBP1L BTBD7 KDM7A AMOT CA12 CTHRC1 SPHK1 UBTD2 CDON OTUD7B NMRK2 FBLN1 PHRF1 LOXL2 CDH11 NTS GREB1 ITGB5 RFFL PDCD4 GABARAP CD9 DSTN PSORS1C2 CDK2AP1 EDIL3 EGR1 SETD2 NUMA1 DLG3 DPP6 WNT3

Column: 41467_2021_25186_MOESM5_ESM.xlsx-ISL1-Unnamed_5
Caption: See also Supplementary Fig. 6 and Supplementary Data **4**  Supplementary Data 4
Genes (68): SYDE2 SMAD9 RAP2C GRK5 DAPK1 EFNA5 IGSF3 CCP110 PLEKHH1 PHC2 HOXD9 SDC4 FAM89B ZNF219 RDM1 ZSCAN9 HEY1 PPFIBP1 LBH SNCG EPHB6 PDIA6 HSPB1 CTDSP1 AGRN LOXL1 NCOR2 ZFHX3 ARID1B CBX8 GSC ARHGAP6 IVNS1ABP RBM47 CLIC5 HMX1 YAP1 PACS2 IGDCC3 CNIH3 DPYSL2 MEIS1 TSC22D2 DHX30 HOXA10 NFIX OXR1 MEIS3 TLK1 GDF11 ANKRD1 JAG1 PRR5-ARHGAP8 CTNNA1 KDM6B SEMA3D LMO2 ZNF827 KANSL1 SLC7A3 BASP1 CDIN1 BRD3 TCF4 FSTL1 RAE1 HNRNPR SLC6A6

Column: 41467_2021_25186_MOESM5_ESM.xlsx-ISL1-Unnamed_6
Caption: See also Supplementary Fig. 6 and Supplementary Data **4**  Supplementary Data 4
Genes (68): DDX19B CLMN LBR KIAA0232 EZR WNT6 SLC44A1 STRA6 ZMYND11 FBXO32 DLL1 SPTBN1 PPP1CB FGD5 KCNMA1 CPE ZFP36L1 ID2 ANAPC11 GPC3 NOTCH3 TMEM248 SMAD6 TMEM54 TOMM6 PRICKLE1 FIZ1 WFDC2 IP6K2 TM7SF2 HP1BP3 PTPN4 ELF1 HOXA9 BOC DIAPH1 RPS6KA6 DYNC1I2 KRT18 TMX4 CNTNAP2 CCNG2 ID4 NNT ERBB3 ASPM RASGRP1 ATXN2L EXOC6 CHD3 PLCH1 FZD3 HIPK3 EP300 RARB RUNX1T1 SLC7A8 MYO1B MRPL23 PRPS2 CADM1 ATP1A1 GNAS WLS GADD45G GPRC5C NREP LIPG

Column: 41467_2021_25186_MOESM6_ESM.xlsx-DEGs_mesoderm-gene_name
Caption: See also Supplementary Fig. 8 and Supplementary Data **5**  Supplementary Data 5
Genes (281): CRMP1 MEPE CCDC141 SERINC3 HLA-C B3GAT2 MESP1 SERPINE2 GSTA3 PIMREG FZD10 TXNRD3 H2AC12 MT-ND2 CMBL OOEP LIN28A PAIP1 NUF2 VSNL1 SHF GPR149 CD70 C16orf78 BTN1A1 CDX2 CD9 TNFSF9 TFAP2C PTK7 SEPHS1 ABCA1 TBXT RBP1 GPSM3 SOX17 HOXB6 MSX1 CHAC2 GSTK1 SRRM4 CENATAC RNF122 SMIM14 TMSB4Y TCF4 SMPDL3A ABLIM1 EPHA4 PYY WNT3 MFGE8 GMPR ANGPTL4 HACD1 MT-CYB CHST13 ACADM IGFBP4 IFNGR2 ENAH HOXB1 DPYSL3 MT-CO3 FGF19 EMX1 KLK13 RSPO3 MT-CO1 LIX1 GHITM HDHD5 FABP5 NEFL GLMN NUDT4B CDX4 HOXB5 CCDC172 CDH10 DUT PRKRA DPPA5 WASF3 ATP8A1 VWA2 WLS ST8SIA6 TUBA4A PTGR1 FOXH1 HOXA1 ANP32E MT-ATP6 SLC25A4 KRT19 MSGN1 TMEM267 TMEM54 NEIL3 HLTF PTTG1 FOLH1 CALCB ODC1 PPP1R17 NANOG GPAT3 WNT8A DND1 MEGF10 ADAMTS19 TBC1D8 TIMCC PKIG BMP4 MT-ND5 VANGL1 SMC6 HOXA5 NES HES7 STON2 CASP6 TP53I3 SELENBP1 CENPW HOXB9 ASS1 ALDH1A2 TMSB15A SALL1 NEFM FAM181B OLFM2 NECAB1 ZNF676 SP5 MDP1 DSEL CCND1 PCSK1 MBOAT2 TMSB10 RPL22L1 ZIC3 MARCKSL1 HDGF ETV4 CYB5A AURKC EPB41L3 MT-ND4 BEX1 NXF2 TACC2 EPHA1 GLIPR1L1 FGF17 SC5D SKAP2 MT-CO2 HHLA2 LRIG3 GSC TMEM139 TNS4 GNS LHX1 UGT8 SKA1 FZD4 HELLS SCN1B SHISAL2B CXCL1 GAD1 SFRP2 SCN9A COL25A1 EVX1 FGF4 CPE MSH6 BMPER WNT5B HOXD4 DNAH11 FOXR1 KCNK13 CASP3 ACTC1 IFITM2 ARL4D KCNS3 CDX1 ZFP36L2 CACHD1 NLRP2 KHDC3L GALM MPC2 HNRNPA1 CXADR PHF24 CYP1B1 MSH2 LZTS1 MESP2 SCD5 GYPC ANO5 CD99 TBX3 PM20D2 ZC3HAV1 HOXD12 PLGRKT CA4 CALM1 CHL1 CYP26A1 RPL14 LY6G6F-LY6G6D CAPRIN2 RSPH3 DENR AMER2 HAPLN3 FABP7 SLC12A1 HOXB2 SNRPN LRRIQ1 HOXB8 PTP4A3 CRABP2 SERPINB2 LMNB1 KIF5C CDCA7L NPTX2 ERICH2 ISOC1 SLITRK6 RALBP1 ENO3 HS3ST3A1 TRIP10 IL17RD HAS2 CYBA AMOTL1 OTULINL TBC1D30 EOMES NUDT11 MTHFD1 MACROH2A2 TMEM59L IDH1 NPY SHISAL2A PRKD1 TNNT1 FAM216A CHCHD10 FGF2 HINT2 MIXL1 ANXA3 PIERCE1 COX5B LDB2 SYT5 GCA ARMC10 DMRTB1 RBPMS2 ZIC2 AP3B2

Column: 41467_2021_25186_MOESM6_ESM.xlsx-DEGs_amnion-gene_name
Caption: See also Supplementary Fig. 8 and Supplementary Data **5**  Supplementary Data 5
Genes (324): CPZ CXADR GPI KRT19 PAM PMEL RARRES2 TM7SF2 FAM221A PNRC1 CDON KHDC3L CNFN S100A16 CPE HNRNPA2B1 PRELP ETV4 RRAS SSR4 FOLH1 SORL1 ITIH5 TMEM88 SSB NUCKS1 DPPA5 ERICH2 CIMAP1B NUCB1 LSM4 SHISAL2B NLRP2 HMGB1 CD59 UCHL1 WLS GAPDH ITM2A CCN1 P4HA1 SPP1 TPI1 PLD5 TBCA ACSM3 ENO3 LITAF FBN3 NHERF1 SPARC SELENBP1 CDX2 IFITM1 MGARP TMPRSS9 HPN HSPB1 EMP3 SNRPG NDRG1 GALNT1 WDR54 IL15 PCYT1B POLR2G IFITM2 ANKRD37 ACTC1 COL1A1 LDHB MSX1 FGF11 PLP1 HOXD12 PPDPF PRDX1 TMX4 CA4 CXCL12 SNCB EFHD1 ALDOC CDX1 C19orf33 HNRNPA3 RND3 LOXL2 CCND2 TMEM255B CD99 CST3 NUCLEOLIN PGM1 DDIT4 EVX1 BEND4 NPB SCD KISS1 GPAT3 FAM162A FUT8 FOS ZFP36L2 BSPRY LIX1 AGRN CD9 ISOC1 HSPD1 EPCAM ACTA1 IRX3 ZFAT MT-CO2 SLC2A1 TMEM54 GHITM BCAM ABHD12 CD81 TMSB4Y FOXH1 POU5F1B DND1 TTYH1 NTRK2 PCOLCE ID4 SP5 WNT6 ANP32A BNIP3 CTHRC1 SH3BGRL2 GRN PPP1R1A ENAH VSNL1 DPYSL3 PDIA5 IFI27L2 TGFBI HINT2 SLC7A5 PDPN HOXD9 LOX BEX1 DUT DLK2 S100A10 TGFB1 ATP8A1 TSPAN13 AKAP7 MT-ND1 HCFC1R1 CCNB2 FABP7 NGF CRABP2 BEND5 P4HA2 HSBP1 ATF3 HAS2 PGAM1 DDOST MIF SLC25A5 NTS DAB1 ID1 FLRT3 TUBB2B OLFML3 ANXA1 CCDC34 VIM NASP APOE LYPD1 NRN1 MT-ND4 EZR MXI1 PKM EFEMP2 DDR1 SLC39A4 PFKFB4 SINHCAF MSX2 PTTG1 MLF1 EPO SLC4A4 ERO1A PMP22 MT-CYB IGFBP5 HNRNPA1 FSTL1 MDH1 HMX1 NNAT SLC18B1 HAND1 STC2 LGALS1 GSTO1 DDIT3 SGK1 CD70 WFDC1 ADRA1D SPINT2 SLC16A3 TFAP2B CA9 RASGRP1 GNG4 DUSP6 ACAP1 MDK ASS1 KCTD1 SPON1 OPLAH APP ADM IGFBP3 CRISPLD1 CDO1 LGALS7 MBOAT2 ENO2 NEBL NPPB EGLN3 PMEPA1 PCBD1 CLDN10 P4HB SEMA3D ANKRD1 MFGE8 CLEC11A EPHB6 PPP1R2B SPAG4 MACROH2A2 TSTD1 DMRTB1 COL6A2 IGFBP2 BMP4 PDCD4 NPC2 ITM2B DENR NMRK2 NUDT4B STON2 SLC7A3 DNMBP TYK2 FHL2 CA3 RPS29 HEXB LBH NSG1 ISL1 CDX4 PLCH1 RHBDL1 LUM ZNF676 DSEL AMER2 LAPTM4B FABP3 TIMP1 MT-CO3 SPARCL1 SLC47A1 ATP6V1B2 KRT18 RSPH3 TSPAN18 COX5B CNTN4 TBX3 COL11A1 IGFBP4 HOXA11 PLD3 TSPYL2 DPPA4 DLK1 MAGED4B ERP27 WNT5B ANXA3 HOXD10 CRIP1 CATSPERG MTUS2 BAMBI SFRP1 MT1X TMEM191C CLIC5 RPS14 MARCKSL1 ERGIC3 XAGE3 SULF2 WFDC2 ANXA9 HLA-C

Column: 41467_2021_25186_MOESM6_ESM.xlsx-DEGs_AM1-gene_name
Caption: See also Supplementary Fig. 8 and Supplementary Data **5**  Supplementary Data 5
Genes (145): BEND5 ATP6V1B2 ETV4 HMGB1 LSM4 TMEM255B TPM1 PNRC1 FABP5 PCYT1B TBX3 SPNS2 FABP3 PTMA DLK1 ANXA3 CD70 KRT19 MFGE8 CLEC11A LDHB WFDC1 CRABP2 BMP4 SLC47A1 DDIT4L ACAP1 PLP2 CD9 TP53I3 COXFA4L2 FAM162A LGALS1 IGFBP5 P4HA1 MT-ND1 SPAG4 DND1 DNMBP BNIP3 SCG5 CXCL12 MDH1 TUBB2B HAS2 FGF11 PLD3 STC1 ATP6V1G3 TM7SF2 SLC7A3 SNX10 ENO3 CDX1 SLC2A1 SPP1 IRX1 RGS5 SNRPG CLIC5 CLDN10 CPE HNRNPA1 CDX4 WLS HAPLN3 DPPA5 NME4 CD99 RPL10 HMOX1 GINS2 RPS4X MDK UCHL1 SET FAM221A NPR3 ISOC1 PCDH11X RHBDL1 WNT5B ANKRD37 GPAT3 BAALC APOE DENR PMEPA1 HSBP1 IGFBP2 CA3 CCND2 DLK2 PKM DMRTB1 NPW NRN1 PLP1 TMPRSS9 TMEM191C RSPH3 TMEM45A PDZRN4 NMRK2 GHITM ADM SLC39A4 CA4 FABP7 DPYSL3 RARRES2 MLF1 TGFB1 GAPDH CHCHD10 NUDT4 BEX1 PGK1 CNFN MSH2 GLDC NASP POU5F1 NPC2 MT1X SGK1 IGFBP4 MSX1 TMSB4X SLC7A5 SAT2 NLRP2 DDIT4 MXI1 FHL2 NUCLEOLIN IFITM1 ITM2A SORL1 CDX2 SLC25A5 LITAF ASS1 KHDC3L SLC18B1

Column: 41467_2021_25186_MOESM6_ESM.xlsx-DEGs_AM2-gene_name
Caption: See also Supplementary Fig. 8 and Supplementary Data **5**  Supplementary Data 5
Genes (151): TMEM255B P4HA2 XAGE3 SLC39A4 HSPB1 ARL6IP1 GAPDH TPM1 HCFC1R1 CPZ HMGB3 NLRP2 TSPAN2 NTRK2 KRT18 IGFBP2 MT1X TMX4 PCYT1B TSPYL2 P4HB RRAS NRN1 SESN3 ENAH HNRNPA1 POU5F1 EPO CCNB2 CXADR EFEMP2 PTTG1 DLK2 BAMBI DMRTB1 ISL1 PPDPF CGA BNIP3 ANKRD1 GABRP CXCL12 LIX1 STMN1 MT-CO3 WDR54 LUM CST3 IGFBP3 FUT8 MDK MT-CO2 DLGAP5 CDKN3 NPC2 CCDC34 CATSPERG VIM TMSB4X CNFN MIF CD24 KRT8 NGEF TM7SF2 COL2A1 PRTG CD81 RARRES2 PRELP COL6A2 ATP6V1B2 EZR TUBB2B PMP22 NNAT KISS1 APOE HAND1 SH3BGRL2 CA9 OPLAH NUCKS1 TTYH1 GSTO1 TIMP1 PNRC1 ENO2 ASPM CCND2 DLK1 ANXA3 RPS29 LBH CRISPLD1 CADM1 P4HA1 NOXA1 MARCKSL1 TSPAN13 NSG1 NPPB S100A10 FSTL1 COL1A1 BMP4 NHERF1 MFGE8 HPN RASGRP1 ASS1 FGF11 PRDX4 ALDOC SPINT2 SPAG4 CD99 EMP3 ANKRD37 LOX SFRP1 MYL9 COL11A1 IGFBP5 SLC4A4 HEXB MSX1 FAM162A SPON1 PLD3 LYPD1 TCF4 PTK7 LITAF MGARP MTUS2 LBR TGFB1 LOXL2 SPARC PLP1 MEST TMEM191C ABHD12 MIA MKI67 IRX3 WNT6 HMGB1 ZFAT GNG4

Column: 41467_2021_25186_MOESM3_ESM.xlsx-Sheet1-gene_short_name
Caption: early embryo, we created a high-resolution transcriptomic atlas by single-cell RNA (scRNA) sequencing of 1**2**  Supplementary Data 2
Genes (90): KRT8 CBFA2T2 SFMBT1 DAB2 VCAN MT2A SMIM1 MT-CO1 ITM2A CD24 SHISA5 CAVIN2 KHDC1L EVX1 MFAP2 RMDN1 S100P DPPA3 STOM KHDC3L DPYSL3 TBC1D8 GHITM VWF USP44 PSIP1 ARRB1 CCPG1 BRWD3 NLRP7 SOX15 CLU KTN1 MT-CO2 CMBL FMO5 RESF1 EEF1A1 ALDH9A1 ANXA5 KRT18 FGF13 MT-ND6 CDX2 SSB RPL27A DNAJC15 ANXA2 IGFBP6 LGALS1 HES7 MT1B MT1M CD53 GPAT3 NREP SFRP2 MT3 SCG5 SFRP1 CD9 MT-ND1 BRDT WNT8A KIF21A ENO1 HSP90B1 DPRX DPP4 MT-ND4 XPNPEP1 MT-ND2 MIMS1 OOEP CRABP2 NLRP2 MT-ND4L CDX1 MT-ATP6 ITM2C MT-CO3 DNMT3L RNASET2 TUBB6 ABHD12 DPPA2 MT-ND5 TMX4 MT-CYB HMOX1

Column: 41467_2021_25186_MOESM2_ESM.xlsx-DEGs_Figure_1c-gene_symobl
Caption: To map the expression of ISL**1**  Supplementary Data 1
Genes (385): ACOT7 DACT2 ARID3A CCDC80 IGSF8 OAZ1 RBPMS2 SULT1C4 APOA1 GLIPR2 IAH1 COL5A2 CRHBP ARL3 DPYSL3 FUOM ADAM19 ITGB2 NPM3 CSRP2 CDK7 P4HA1 ACADS OLFM2 BIN2 RPL3 SDF2L1 IL6ST HAND1 PHPT1 COL6A3 NID2 SH2D4A APCDD1 CACNA2D1 DPP6 EBPL SLC29A1 WNT2 MFGE8 LMO2 ALDH2 S100A14 TFPI PROS1 LMO4 ANP32A RPL18 SLC39A4 FOXA2 DPPA4 HSD3B1 TMEM150C TTR PRMT1 BNIP3 DPPA5 SYNE2 ARMH4 CDH5 ANXA5 SBSPON NCOR1 NDRG2 AP2M1 KRT7 SERBP1 RAB17 TEK CREB3L1 OSBPL1A AK3 UCHL1 CKAP4 IRX2 CALU BTG2 ISM1 AP2S1 ITGA6 IKBIP SET CREM GCM1 PNRC1 WNT7A S100A16 NRIP1 ZNF676 LGALS1 FADS3 HMOX2 CIBAR1 MGLL HSD17B2 FKBP1A CHP1 ITM2C PCOLCE2 COL6A1 CD55 GNAI1 NDUFB1 FN1 LSM4 CTSE L1TD1 CD9 LAIR2 UTF1 TIMP1 CGA OTX2 TERF1 PITX1 ASS1 HGF LDHB MYL6B APBB1IP DNAH2 AHRR CHCHD10 MDK FTH1 UACA PDZK1 CD81 PET100 LGALS2 CYBA SDC4 ENO1 MBNL3 CENPV ENO3 CD59 RABAC1 SPON2 ID1 FDX1 CCNE1 EEF1A1 ATP5MC2 GNAS PPARG CNN3 MDH1 SMAP2 SNX7 CXADR NRP2 PPIC AIF1L GATA2 SAT1 GRAMD2A CAVIN3 CD99 PCP4L1 CYP27A1 HAPLN1 TNNC1 TIMCC DBNDD2 GAL PECAM1 HNF1B SEPTIN7 ACTR3 SSB GSC PIK3CB CLEC1A CDKN1C PTMA CTSL APOA2 COL18A1 PDYN DLX6 TPRG1L KLHL14 SERPINE2 RRM1 F2 IHH S100A11 BTK PARP1 ARHGAP10 VCAN MFAP2 KHDC1L ZEB2 ZNF638 LRP11 IGF2BP2 PTPRR TMSB4X F5 HOXA10 ATP1B1 COL4A1 POU5F1 ATP5IF1 TMT1B HELLS ARPC5 VAMP8 TSPAN6 HSP90AB1 TM4SF5 PTTG1 DENR PDCD5 IGFBP3 TCN2 AP1S1 DEK S100A6 POSTN CDA MTTP IFITM1 CDH2 PAGE4 LAPTM4A VIM GPC3 LY6E GNAI2 NUDT14 BAMBI RPL41 S100A10 ANXA4 ISM2 ARPC1B TFAP2A CTHRC1 HAND2 NLRP7 LHX1 DSP POLR2I SNX2 CUTA CXCL12 EGFLAM PGF REEP6 EFHD2 PRDM1 MSH2 AKIRIN1 STARD10 PMP22 MARCKSL1 CHCHD2 PYGL STMN1 XAGE3 DCAF5 GAPDH S100P WIPI1 PCLAF PKIG PINK1 LGR5 TMEM82 COL6A2 DDT ADAP2 EPSTI1 APOE IGFBP2 COL9A2 SERPINH1 FOXH1 LIN28A RHOC TINAGL1 CYRIB PHLDA2 NME4 HSPD1 PSIP1 DYNLL1 DPP7 CRABP2 CBX1 BZW2 PTGDS ALDH1A1 NAP1L1 KHDC3L DENND2C PITX2 COTL1 PLAU PAFAH1B3 COL3A1 FOXA1 ECM1 PSMB4 PLA2G12B ADH5 HERPUD1 VGLL1 MEIS2 THYN1 APOC1 NRG1 RPL28 ISOC1 ATP2B1 PRCD NT5DC2 TSPAN4 PRXL2A IGFBP4 ATP5F1D LGALS3 ATP6V0C HSBP1 ANXA6 TKT FABP3 LCP1 PFDN5 NASP SOX17 ITM2B CFDP1 MMP28 DLX5 PGRMC1 PRDX1 MAGED2 IFI6 BACE2 TWSG1 MDFI INSL4 SNRPN HMGB1 GATA3 COL1A1 SHISA5 SPARC PTPRZ1 ITIH5 TPD52L1 REEP5 EIF4EBP1 SMLR1 CKLF SLC26A2 FBN2 TMEM88 COLEC11 SNAI2 HACD1 VSIR MAP1B PLTP WWC2 SDCBP OLFML3 ADM PCBD1 KIF2A UBALD2 SEPTIN11 COX20 SLC25A5 NR2F6 TUBA1B HINT2 CD47 SPINK1 COL4A2 PRR13

Column: 41467_2021_25186_MOESM2_ESM.xlsx-DEGs_Figure_1e-gene_symobl
Caption: To map the expression of ISL**1**  Supplementary Data 1
Genes (154): VTN ANXA5 TFAP2C UTF1 STK24 PDPN CDH3 EBPL CCDC80 ID2 PGRMC1 NASP PTPRZ1 RBP1 NHERF1 WNT6 ZFP36L2 CDO1 SPNS2 IGFBP2 DPPA4 HOXA3 SPP1 KCNG1 ANKRD1 KRT8 RNMT HMOX1 SLC3A2 TIMP1 S100A10 PPIB CALM1 GABRP MEIS2 CDX2 COX4I2 BNIP3 DPPA5 SOX17 KHDC1L ZNF676 S100A16 STMN1 GPAT3 PITX1 KRT18 VAMP8 CDX1 CDA SERPINE2 SNRPN FOXH1 SLC25A24 CYP1B1 KRT19 ISL1 METTL9 MDK CALU CDX4 DENR ISOC1 ISYNA1 PRTG NLRP7 TMEM54 LITAF PEBP1 NMRK2 EIF4EBP1 PSIP1 FGF17 HOXD4 OVOL2 WLS SELENBP1 HELLS NANOG GAMT GINS2 APOA1 MPC2 BAMBI TSPAN2 COL6A2 ABRACL SLC39A4 ERICH2 STRN RAB25 ACBD6 HMGB3 SLC7A3 SULT1C4 EPCAM CPE ATP6V1B2 KLHL23 HOXD9 CRABP2 SMAGP ANXA3 FABP5 CA12 GNS VIM GDF3 IFITM1 MTHFD1 SFRP2 MIMS1 TRIML2 LYPD1 COL1A1 L1TD1 POU5F1 OSTF1 ATP1B1 SMPDL3A TMEM88 MESP1 ID1 DNMT3B KHDC3L USP44 CTHRC1 HGF EZR SLC7A5 PTGR1 CKB HACD1 SSB HAS2 APP PTPMT1 COL9A2 HEY1 IHH SEPTIN7 APOE TFPI ID3 CDH2 SLC25A4 RSPO3 DUT CCDC137 VSNL1 TMSB4X COL3A1 GHITM MIXL1
